Source: Rummagene, which extracts columns of genes from supplementary tables. Genes are given as human symbols even where the study used another organism, and not in the table's order.

Genes (10): DLK1, GFPT1, HSD17B10, G6PD, GBE1, NANOG, FADS2, HIF1A, PDHA1, BCAT1
Column: cancers-15-00145.nxml--Genes
Caption: are observed in the molecular programs of cell plasticity and cell response to hypoxia (**Table 3**)  Genes with statistically significant different levels of expression in OPC-like cells derived from astrocytoma, IDH-mut, grade 3 and grade 4, as well as oligodendrogliomas, IDH-mut, grade 3, and similar cells isolated from the same neoplasms that had grade 2BCAT1GBE1GFPT1G6PDFADS2PDHA1HSD17B10Pref-1ALDHHIF1ANANOG

Paper: PMC9818344
